Paper: PMC6851011
Source: Rummagene, which extracts columns of genes from supplementary tables. Genes are given as human symbols even where the study used another organism, and not in the table's order.

Column: WJSC-11-1005.nxml--Marker
Caption: markers, along with the expression of surface markers [cluster of differentiations (CDs)]: CD44, CD29, CD7**3**  CD and their functionsCD15/SSEA-1CD29CD33CD34CD44CD45CD73CD90CD105CD106CD123CD133CD144CD146CD271SSEA-4TRA-60-1NESTINVIMENTINSMAE-CADHERINNANOGβ-TUBULIN IIIO4GFAPOCT4SOX2CK18KLF 4SCA-1
Genes (19): CASP3, CD33, CD34, CD44, CDH5, GFAP, IL3RA, ITGB1, MCAM, NANOG, NGFR, NT5E, POU5F1, PROM1, PTPRC, SMN1, SOX2, THY1, VCAM1
